Paper: PMC5479562
Gene lists read by software from the paper's tables and supplementary files (Rummagene). Names were converted to human gene symbols, whatever the organism studied; row order is not kept.

Column: pone.0179793.s007.xlsx-Feuil1-Unnamed_1
Caption: 61 (48% of 128 genes) were also overexpressed in in vitro-generated FCRL4+ B cells (**S4 Table**)  Genes overexpressed in D4 FCRL4+ cells and in FCRL4+ MBCs puified from tonsils (Ehrhardt et al 2008).(XLSX)  Click here for additional data file
Genes (59): ACOT7, AICDA, ANLN, ASPM, BIRC5, BUB1, C12orf75, CCNA2, CCNB2, CCR1, CDCA2, CDCA3, CDCA5, CDCA8, CDT1, CENPA, CENPF, CENPU, CEP55, CHEK1, CMTM3, DLGAP5, DTL, E2F7, ESPL1, FCRL4, FOXM1, GINS2, GSN, GTSE1, HCK, HMMR, IL2RB, KCTD12, KIF11, KIF14, KIF20A, KIF2C, KIF4A, LGALS1, MELK, MKI67, NCAPG, NDC80, NEK2, PBK, PCLAF, RFLNB, RRM2, SACK1D, SHCBP1, SYT11, TK1, TOP2A, TPX2, TYMS, UBE2C, UHRF1, ZWINT

Column: pone.0179793.s006.xlsx-Feuil1-Unnamed_1
Caption: discovery rate <0.005 identified 655 genes that were significantly upregulated in FCRL4+ B cells (**S3 Table**)  SAM supervised analysis to compare gene expression in D4 FCRL4+ cells and D0 FCRL4- MBCs.(XLSX)  Click here for additional data file
Genes (639): AARS1, ABAT, ABCD3, ABHD10, ACAA2, ACADM, ACAT1, ACAT2, ACOT7, ACSL5, ACTL6A, ACTR2, ACYP1, ADGRG5, AHRR, AHSA1, AICDA, AIFM1, AIM2, AK2, AKR1B1, ALDH18A1, ALDOA, ALDOC, ALG8, ANLN, ANXA4, ANXA5, ANXA6, AP3M1, APBB1IP, APIP, AQP3, ARF3, ARFIP1, ARHGAP18, ARHGAP19, ARHGAP9, ARHGEF3, ARL3, ARPC5, ASF1A, ASF1B, ASPM, ATL3, ATP5IF1, ATP5MF, ATP6V1D, AURKA, BARD1, BATF, BCAS4, BCAT1, BET1, BHLHE40, BHLHE41, BIRC5, BLM, BMF, BNIP3, BRCA1, BRI3BP, BTN3A2, BUB1, BUB1B, CALHM2, CAPG, CAPZB, CARD8, CASP1, CAT, CBX5, CCL22, CCM2, CCNA2, CCNB1, CCNB2, CCND2, CCNE2, CCR1, CCR5, CCR6, CCT5, CCT7, CD180, CD1C, CD24, CD274, CD58, CD72, CDC23, CDC27, CDCA2, CDCA3, CDCA5, CDCA7, CDCA8, CDK2, CDK4, CDKN2C, CDT1, CENPA, CENPF, CENPK, CENPU, CEP55, CEPT1, CETN3, CFL1, CHEK1, CHI3L2, CHM, CHMP4A, CHMP5, CHST11, CKAP2, CKAP5, CKLF, CKS1B, CKS2, CMTM3, CNN2, COA3, COPB2, COPZ1, COX15, CPOX, CREBL2, CRYZ, CSE1L, CSF2RB, CTNNA1, CTSB, CXXC1, CYB5A, CYB5B, CYBB, CYFIP1, CYSLTR1, CYTH1, DAAM1, DAD1, DBNL, DCAF7, DDIT4, DDX18, DECR1, DEPDC1B, DERA, DHCR24, DHFR, DHTKD1, DLGAP5, DNAJA3, DNAJB6, DOK1, DPY30, DPYSL2, DRG1, DTL, DTX3L, DUT, DYNC1I2, DYNLL1, E2F2, E2F7, ECH1, ECHDC1, ECHS1, ECT2, EHD3, EIF1AY, EIF2S1, EIF5, EIF5B, ELAVL1, ELK3, ELOC, ELP3, EMC2, EMG1, ENO2, ENTPD1, EPS15L1, EPSTI1, ESPL1, ESYT1, ETNK1, EVI2A, EXOSC1, EXOSC3, EYA3, FAABTP, FADS1, FAM111A, FAM111B, FANCI, FASTKD1, FBXO5, FCRL4, FCRL5, FCRLA, FDPS, FEN1, FERMT3, FGD2, FGL2, FH, FIG4, FLNA, FOXM1, FUT8, G3BP1, GAPT, GART, GATM, GBE1, GBP1, GBP2, GCC2, GGCT, GGH, GINS1, GINS2, GLA, GLB1, GLDC, GLIPR1, GLRX, GLS, GNG5, GOLPH3L, GPN3, GPR18, GRHPR, GSN, GSS, GSTO1, GTF2A1, GTF2H1, GTPBP8, GTSE1, H2AX, H2AZ2, HADH, HAUS1, HCK, HDHD2, HDLBP, HEG1, HELLS, HEXIM1, HIBCH, HLA-DQA1, HMGCL, HMGCR, HMMR, HNRNPA2B1, HPRT1, HPS3, HSD17B4, HSPA1A, HSPD1, HTATIP2, ICMT, IDH1, IDH2, IFI16, IFI30, IFITM3, IL16, IL21R, IL27RA, IL2RB, ILK, INPP1, IRF2, ITGAL, IVD, IVNS1ABP, JPT1, KCTD12, KEAP1, KIF11, KIF14, KIF15, KIF18B, KIF20A, KIF2C, KIF4A, KLHL6, KMO, KNL1, KRCC1, LARS1, LAT2, LBH, LCP1, LGALS1, LGALS3, LILRB1, LIMK2, LMBRD2, LMNB2, LMO2, LPAR5, LPIN1, LPXN, LYRM7, M6PR, MAD2L1, MAGED1, MAP4, MAPK1, MCM3, MCM4, MCM5, MCM6, MCM7, MEA1, MEF2C, MELK, MELTF, MESD, METTL13, MFAP1, MGAT3, MGAT4A, MITD1, MKI67, MLLT11, MNDA, MOB1A, MPHOSPH6, MRPL15, MRPL20, MRPL27, MRPL51, MRPS14, MS4A7, MSH2, MSMO1, MSRB2, MTCH2, MTFR2, MTHFD1, MTHFD2, MUS81, MYCBP, MYL6B, N4BP1, NABP1, NASP, NBR1, NCAPG, NCAPG2, NDC80, NDUFA8, NDUFAF1, NEDD8, NEK2, NEK9, NFATC2IP, NIPSNAP3A, NME1, NOL7, NOP10, NSL1, NSMCE1, NT5DC1, NUDCD1, NUDT5, NUF2, NUP133, NUP37, NUP43, NUSAP1, OAS2, ORAI3, ORC6, OSBPL11, OSTF1, PAICS, PARP9, PBK, PCED1B, PCK2, PCLAF, PCMT1, PCNA, PDHB, PDIA4, PDSS2, PFKFB3, PFKFB4, PFKL, PFKM, PFKP, PFN1, PGD, PGM2, PHB1, PHF14, PIGC, PIK3C2B, PIN4, PKM, PLEKHO2, PLPBP, PLSCR1, PMEPA1, PMVK, PNP, POLA1, POLA2, POLD3, POLE2, POLQ, POLR2E, POLR2H, POLR2L, POP4, POT1, PPAN, PPP1R7, PRAG1, PRC1, PRDX1, PRDX2, PRDX3, PREB, PRELID1, PRIM1, PRKDC, PRMT2, PRPF38A, PRPS2, PRPSAP1, PRR11, PSD4, PSMA5, PSMB2, PSMB5, PSMB9, PTGR3, PTPN6, PTPRO, PTTG1, PUDP, PYCARD, RAB10, RAB13, RAB27A, RAB29, RAB31, RAB33A, RAC2, RACGAP1, RAD50, RAD51, RAD51AP1, RAD51C, RAP1GDS1, RASAL3, RBM8A, RCBTB2, RDH11, RER1, RFC3, RFC4, RFLNB, RFTN1, RFX5, RIPOR2, RMI1, RNASE6, RNASEH2A, RNASEH2C, RNF34, RPA1, RPA3, RPS27L, RRM1, RRM2, RSU1, RTCA, RTN3, RUVBL2, S100A4, SAC3D1, SACK1D, SACS, SAE1, SAFB2, SAMD9, SAMD9L, SAMHD1, SCAMP2, SCARB1, SCD, SEC23IP, SEMA4D, SEPTIN6, SERINC3, SETDB2, SETX, SF3B3, SGCB, SGO2, SH2D3C, SHCBP1, SHQ1, SKA2, SKAP2, SLA, SLAMF1, SLAMF6, SLC25A1, SLC25A11, SLC25A19, SLC25A40, SLC25A44, SLC35A4, SLC35B3, SLC38A9, SLC41A1, SLC43A3, SLC71A2, SMARCA5, SMC1A, SMC2, SMC4, SNAPIN, SNRPD3, SNX1, SNX18, SNX20, SNX6, SNX8, SOCS1, SP100, SPAG5, SPATA24, SPDL1, SPIB, SRSF3, SSR3, ST8SIA4, STAMBP, STAMBPL1, STAT1, STIL, STK39, STMN1, STT3A, STX7, SUCLA2, SUGT1, SUPT16H, SYNCRIP, SYT11, TACC3, TALDO1, THYN1, TIA1, TIMELESS, TIMM8B, TK1, TMBIM6, TMCO1, TMEM106C, TMEM107, TMEM126B, TMEM14A, TMEM14C, TMEM165, TMEM69, TMEM71, TMEM97, TMOD3, TMPO, TNF, TNFRSF1B, TNPO1, TOMM5, TOP2A, TP53, TPI1, TPM4, TPX2, TRAPPC6B, TRIM14, TRIM27, TRIM69, TTC39C, TTC9C, TTF2, TUBB, TUBB3, TXNDC9, TXNL4A, TYMS, U2AF1, UBA1, UBE2C, UBE2K, UBE2L3, UHRF1, UMPS, UNG, UQCRC1, UTP6, VAMP7, VAMP8, VASP, VAV1, VCP, VDAC3, VKORC1, VMP1, VNN2, VPS35, VPS41, VRK2, WDR1, WDR12, WDR3, WDR54, WIPF1, ZBED2, ZC3H4, ZDHHC16, ZFYVE21, ZMAT3, ZMIZ1, ZNF207, ZWILCH, ZWINT, ZYX

Column: pone.0179793.s004.xlsx-Table_S1-Unnamed_1
Caption: significantly upregulated and 457 genes that were downregulated in FCRL4+ compared with FCRL4- cells (**S1 Table**)  SAM supervised analysis to identify genes that are differentially expressed in D4 FCRL4+ and D4 FCRL4- cells.(XLSX)  Click here for additional data file
Genes (496): ABAT, ABLIM1, ACP5, ACTR3, ADAM28, ADAM8, ADGRG5, AFF3, AHRR, AKAP13, AKNA, ALDH2, ALDOC, ALOX5, ALOX5AP, AMFR, AMIGO2, AMPD3, ANK3, ANXA4, AP1G2, APBB1IP, ARAP2, ARHGAP17, ARHGAP24, ARHGAP25, ARHGAP9, ARHGEF3, ARHGEF5, ARID1B, ARID4B, ARID5A, ARPC5, ATM, ATP2A3, ATP8B1, B3GNT2, B4GALT5, BACH2, BANK1, BCAS4, BCL11A, BCL2, BCL6, BHLHE40, BIN1, BIRC3, BLK, BMF, BMP2K, BOD1L1, BRD3, BTG1, CALHM2, CAMK2D, CAPG, CASP1, CAT, CBFA2T3, CBLB, CBX7, CCDC50, CCL22, CCNG2, CCR1, CCR5, CCR6, CCSER2, CD19, CD1C, CD24, CD274, CD37, CD40, CD47, CD48, CD52, CD69, CD72, CD74, CD79B, CD82, CD83, CD84, CDC40, CDK19, CHI3L2, CIITA, CMTM3, CNPY3, COMMD6, COTL1, CPED1, CTNND1, CTSB, CTSS, CTSZ, CXCR5, CYB561A3, CYBB, CYRIA, CYRIB, CYSLTR1, CYTH4, DAAM1, DDX17, DEF8, DEK, DELE1, DENND11, DENND5A, DHRS9, DMD, DMXL1, DNAJC4, DOK1, DRAM2, DTX3L, DUS2, DZIP3, EBF1, EBI3, EEA1, EGLN2, EHF, ELF4, EMB, EMILIN2, EPSTI1, ETHE1, EVI2A, EVL, FADS3, FAM111B, FAM117B, FAM13B, FCMR, FCRL2, FCRL3, FCRL4, FCRL5, FCRLA, FGD2, FGD3, FGL2, FGR, FIG4, FILIP1L, FNBP1, FOXP1, FYN, GAPT, GBP1, GBP2, GCA, GCH1, GEN1, GGA2, GMIP, GPM6A, GPR137B, GPR18, GRB2, GRHPR, GRK3, GRN, GSAP, GSN, HCK, HECTD4, HEG1, HHEX, HIP1R, HLA-DMA, HLA-DMB, HLA-DOA, HLA-DOB, HLA-DPB1, HLA-DQA1, HLA-DQB1, HLA-DRA, HLA-E, HMG20A, HPS1, HSPA6, HTT, HVCN1, ID3, IFIT2, IFITM1, IFITM2, IFITM3, IFNGR1, IKBKB, IKZF3, IL10RA, IL16, IL21R, IL27RA, IL4R, IL7, INPP5A, INPP5D, INPP5F, IQSEC1, IRF2BP2, IRF2BPL, IRF8, IRF9, ITGB2, ITPR1, ITSN2, IVNS1ABP, JADE2, JADE3, JAK1, JAK3, JAM3, JAZF1, JMJD1C, JPT1, JUN, KCTD12, KCTD18, KDM4C, KLHL36, KMO, KMT5B, KYNU, LACTB, LBH, LDAF1, LMO2, LNPEP, LPAR5, LRRC37A2, LTB, LY86, LY96, LYL1, LYN, LYSMD2, MACF1, MAN2A2, MAP3K5, MAPK1, MAPRE2, MARCHF1, MARCKSL1, MARF1, MAST3, MBNL1, MBP, MCOLN2, MELTF, MFHAS1, MICAL1, MLLT11, MNDA, MOB1A, MOB3B, MPEG1, MRTFA, MS4A7, MTSS1, MX1, MX2, MYCBP2, N4BP2, N4BP2L2, NBPF10, NCF4, NCKAP1L, NCR3, NFATC1, NFKBIZ, NIBAN3, NIPBL, NLRC3, NLRC5, NMI, NOP53, NSF, NSMCE1, NUB1, NUMBL, OFD1, ORAI2, ORAI3, OSBPL8, PARP12, PARP14, PARP15, PARP9, PARVG, PAX5, PBXIP1, PCED1B, PCSK7, PDCD6, PDE7A, PDLIM2, PEA15, PFKFB3, PGLS, PHF11, PHYKPL, PIK3AP1, PIK3C2B, PIK3CD, PIKFYVE, PIP4K2A, PKIG, PLAC8, PLCXD2, PLEKHF2, PLEKHG1, PLEKHO1, PLGRKT, PLSCR1, PLXNB2, PLXNC1, PMEPA1, PNOC, PNRC1, POU2F2, PPP1R16B, PPP1R18, PRAG1, PREX1, PRXL2A, PSD4, PTAFR, PTGER4, PTGS1, PTK2, PTPN1, PTPN18, PTPN2, PTPRCAP, PTPRJ, PTPRK, PTPRO, PYCARD, R3HDM4, RAB29, RAB31, RAB4A, RAB8B, RABEP2, RAC2, RALGPS2, RASEF, RASSF2, RBM6, RBMS1, RCAN3, RERE, RESF1, RFX5, RGS19, RHBDF2, RHOC, RHOH, RIN3, RNASET2, RNF144B, RNF44, RUBCNL, RUNX3, S100A4, SAT1, SCAF11, SERPINB1, SERPINB6, SERPINB9, SERTAD2, SETBP1, SETD2, SETX, SGPP1, SH2D3C, SH3BGRL, SH3BP5, SH3YL1, SIDT2, SIGLEC10, SKAP2, SLA, SLAMF1, SLAMF6, SLC25A38, SLC2A3, SLC41A1, SLC44A2, SLC7A7, SMC6, SMIM14, SNN, SNTB1, SNX18, SNX2, SNX20, SNX3, SNX8, SOBP, SOCS3, SOX5, SOX7, SP100, SP110, SP140, SP140L, SPATA13, SPG11, SPIB, SPOCK2, ST3GAL5, STAMBPL1, STAP1, STAT3, STAT6, STK10, STK17A, STX12, STX7, SUMF1, SUSD6, SWAP70, SYK, SYPL1, SYT11, SYTL1, TAGAP, TASOR, TBC1D10C, TBC1D5, TBC1D9, TCL1A, TEP1, TFEB, TFEC, TGFBR2, TIPE1, TIPE2, TLR10, TMC8, TMEM131, TMEM131L, TMEM163, TMEM167B, TMEM71, TNF, TNS3, TOB2, TPP1, TRAF5, TRAFD1, TRAK1, TRIM13, TRIM22, TRIM38, TRIM69, TSPAN3, TSPAN33, TTC39C, TXNIP, UBA7, UBE2I, UCP2, UGCG, UNC119, USF3, USP9Y, UTRN, UVRAG, VASP, VNN2, VPS13C, VPS41, VRK2, WDFY4, XAF1, YPEL5, ZBED2, ZBTB18, ZBTB4, ZBTB44, ZEB2, ZFP36L1, ZMAT3, ZNF266, ZNF267, ZNF362, ZNF512, ZYX

Column: pone.0179793.s004.xlsx-Table_S1-Unnamed_6
Genes (420): AARS1, ABCB6, ABCE1, ACSL3, ACSS1, ACTN1, ADA, ADA2, AGPAT3, AGPAT5, AIFM2, AK4, ALG14, ALG2, ALG3, ALG5, ANKRD28, APMAP, APOBEC3B, AQP3, ARF4, ARL5B, ASNS, ASXL1, ATF5, ATP1B1, ATP1B3, ATP2A2, ATP5MC1, ATP8B2, B4GALT3, BMP8B, BOLA3, BUD23, CACYBP, CAD, CALU, CANX, CARS1, CASP3, CASP6, CBX6, CCDC47, CCND2, CCNE1, CCR10, CCR2, CD55, CD59, CD9, CDC25A, CDC6, CDK6, CDKN1A, CDR2, CEBPB, CEP128, CHAC2, CHCHD10, CHST12, CHST15, CISD2, CLEC2D, CLPTM1L, CNPY2, COCH, COX6A1, CPAP, CREB3L2, CREG1, CRELD2, CRY1, CTH, CTNNAL1, CTPS1, CYC1, DAD1, DBF4, DCAF12, DERL1, DERL3, DESI1, DHX33, DIPK1A, DKC1, DNAJB11, DNAJB9, DNAJC1, DNAJC3, DONSON, DPAGT1, DSTN, DTL, DUSP5, EBNA1BP2, EBPL, EDEM1, EDEM3, EEF1E1, EIF1AX, EIF2AK3, EIF4G1, EIF5, EIF5A, ELL2, EMC4, EMC7, EMP1, ENOSF1, EPRS1, ERAP1, ERLEC1, ERO1A, ERP44, ETF1, F2R, FAM3C, FARSB, FDX1, FIGNL1, FKBP11, FKBP4, FNDC3B, FOXRED1, FTSJ1, GADD45A, GALNT3, GAR1, GAS6, GFPT1, GGH, GINS1, GLCCI1, GLDC, GLRX5, GMNN, GMPPB, GNG7, GNL3, GNPNAT1, GOLT1B, GSPT1, GTF2A1, GYG1, H1-10, H1-2, HACD3, HAX1, HBS1L, HDLBP, HIBCH, HIPK2, HM13, HMGB3, HPGD, HSP90B1, HSPA13, HSPA5, HSPA9, HYOU1, IARS1, ICAM2, ICMT, ID2, IFI27L1, IFNAR2, IFRD2, IGL, INPP4A, INSIG1, IPO5, IQGAP2, IRAK1, IRF4, ISCA1, ISOC1, ITGA4, ITGB1, ITM2A, JCHAIN, KDELR2, KIF2A, LARP1, LARP1B, LARS1, LDLRAP1, LIN52, LMAN1, LMAN2, LONP1, LRPAP1, LRRC59, LYAR, MAGEH1, MAGT1, MAN1A1, MAN2A1, MANEA, MANF, MAPK6, MAPKAPK3, MCM10, MCM4, MDM2, MEI1, MESD, MGAT2, MLEC, MRPL12, MRTO4, MSRB1, MTDH, MTHFD1L, MTRR, MYB, MYC, MZT1, NANS, NARS1, NDC1, NDFIP1, NDFIP2, NETO2, NFXL1, NHERF1, NLRP7, NME1, NOLC1, NOM1, NOP16, NOP56, NUS1, OAT, OSTC, P4HB, PA2G4, PAICS, PDE12, PDGFRA, PDIA4, PDIA5, PDXK, PEBP1, PECAM1, PERP, PEX2, PFAS, PHB1, PHGDH, PIEZO1, PIM2, PIP5K1B, PLD6, PLPP5, PMM2, PNO1, PNPT1, POLE3, POLR2D, POLR3E, PPAT, PPIB, PRDM1, PRDX4, PRMT5, PRR5, PRRC1, PSAT1, PSMG1, PSPH, PTP4A3, PUS7, PXN, QDPR, RAB1A, RABAC1, RANBP1, RASSF6, RBM47, RELL1, REXO2, RHOQ, RNASEH1, RNF213, RNH1, RPF2, RPN1, RPN2, RRBP1, RRS1, RUNX2, SAMHD1, SAP30, SAR1B, SCAMP1, SCARB2, SDF2L1, SDF4, SEC11C, SEC13, SEC14L1, SEC24A, SEC24D, SEC61A1, SEC61G, SEC63, SEL1L, SELENOK, SELENOS, SELPLG, SEMA4A, SEPHS1, SEPTIN11, SERP1, SFXN4, SGK1, SGMS1, SHISA2, SLC16A1, SLC16A6, SLC19A1, SLC19A2, SLC1A5, SLC30A5, SLC31A1, SLC33A1, SLC35B1, SLC35F2, SLC39A14, SLC39A8, SLC3A2, SLC43A3, SLC44A1, SLC7A1, SLC7A11, SLC7A5, SLFN11, SOCS2, SPCS2, SPCS3, SPTSSA, SPTY2D1, SRM, SRPRA, SRPRB, SRXN1, SSR1, SSR3, SSR4, STT3A, STT3B, SUB1, SURF4, SUV39H2, SYNCRIP, TARS1, TBL2, TCF3, TECR, TENT5C, TFDP1, TIMCC, TIMM13, TIMM17A, TIMM44, TM9SF1, TMED10, TMED2, TMED5, TMED9, TMEM147, TMEM184B, TMEM200A, TMEM208, TMEM33, TMEM39A, TMEM45A, TNFRSF17, TOX2, TPD52, TPP2, TPRG1, TPST2, TRAM1, TRAM2, TRAP1, TRIB1, TRIP13, TSLIG3A, TSR1, TTLL12, TXN, TXNDC11, TXNDC15, UAP1, UBE2G1, UBE2J1, UBE2S, UCK2, UGDH, UGGT1, UQCRQ, UTP4, VARS1, VDR, VEGFA, WARS1, WDR12, WDR4, WIPI1, XBP1, XPO5, XPOT, YARS1, YBX3, YIF1A, ZBP1, ZBTB38, ZC3HAV1L, ZNG1A
